Paper: PMC6056050
Gene lists read by software from the paper's tables and supplementary files (Rummagene). Names were converted to human gene symbols, whatever the organism studied; row order is not kept.

Column: pone.0201066.s006.xlsx-diffMethTable_region_cmp1_promo-Unnamed_4
Caption: > 0.05. Using these criteria, we found 307 DMPs in PBMCs of ME/CFS cases. **S6 Table**  Gene promoters identified as differentially methylated in ME/CFS cases compared to controls FDR ≤ 0.1.(XLSX)  Click here for additional data file
Genes (134): C15orf62, CLEC4A, TAPBP, DCUN1D2, BRD4, POLD2, RTKN, CD248, SCG5, RTN4, PLXNB1, MIA2, FOXD4, RNF19A, SGK3, SLC2A11, P2RX1, PTHLH, RSPH10B2, SLFN13, IGLL1, RASSF2, IRAG2, SLC15A3, C12orf75, ZNF225, N4BP1, DNAH3, RPL23A, INTS1, KAZALD1, GRB7, OCSTAMP, KCNA3, MPZL1, HTRA4, PDHX, IL1R1, GPD2, ERLN, GM2A, MYL4, PRR33, REC8, APOBEC3F, PSMA7, DAO, TFAP2E, NOP14, MYO6, LPP, HNRNPU, SLC39A13, CCDC185, MAP4K4, IL17RC, GP9, HECTD2, SSH1, TRIM13, PHF2, SPINK6, RPL7, NNAT, RBM47, FES, ROPN1L, CDC14B, GNG4, HOXB4, RNF4, MACROH2A1, FOXD2, ZCCHC8, KAT2B, ZBTB18, SMARCB1, FGF11, TREML2, BAZ2B, M1AP, AKNA, TBC1D14, PRMT2IP, HGSNAT, GPR21, POLR1B, ZNF732, CHIT1, UPB1, AMT, WDR86, PTRH1, IL21R, TNNC2, H3C6, ERC1, RGS18, AIF1, RAB34, ANGPT2, CYP26C1, ARL5C, CCDC181, PLXNB2, HPGDS, CAPN5, RACGAP1, P2RX5, APMAP, PARVG, TRPC3, ACSL3, AAK1, C10orf105, MAPK12, MED13L, RSPH6A, CD302, TGFBR1, HORMAD2, TUT4, LFNG, TTC14, MMP14, IGDCC3, RWDD3, TSPYL4, SCARF1, GRM2, CMTM8, CREB5, CDC25C, PFKP

Column: pone.0201066.s007.xlsx-diffMethTable_region_cmp1_promo-Unnamed_4
Caption: of FDR ≤ 0.05 with the mean beta differences > 0.05 as listed in **S7 Table**  Gene promoters identified as differentially methylated in ME/CFS cases compared to controls FDR ≤ 0.05.(XLSX)  Click here for additional data file
Genes (66): PRR33, PRMT2IP, CDC25C, PDHX, DAO, RBM47, PHF2, ERC1, AIF1, SLC39A13, TBC1D14, SGK3, GM2A, RASSF2, CDC14B, RPL23A, ZBTB18, MPZL1, OCSTAMP, KAZALD1, NNAT, P2RX1, ACSL3, MYL4, SLC15A3, WDR86, RTN4, REC8, DNAH3, LFNG, LPP, CCDC181, KAT2B, P2RX5, HOXB4, BRD4, RAB34, TRPC3, TGFBR1, C15orf62, PFKP, ERLN, MAP4K4, MED13L, GNG4, PLXNB2, INTS1, IL17RC, HNRNPU, MIA2, RSPH10B2, TUT4, GPR21, APMAP, ROPN1L, GRM2, POLD2, IL21R, CD248, CHIT1, TRIM13, CD302, CMTM8, HORMAD2, GPD2, IGDCC3
